Paper: PMC10663960 (part 4 of 4)
Source: Rummagene, which extracts columns of genes from supplementary tables. Genes are given as human symbols even where the study used another organism, and not in the table's order.

Column: mmc2.xlsx-A498_RCC4_down_3D_vs_2D-RCC4_3
Genes (1471): SGO1, SRSF2, SLC5A6, TGFB3, NDC80, PPP1R9A, KLHDC7A, TSPAN2, HGH1, NOC3L, AOX1, CNDP2, POGLUT2, PLCE1, FADS2, MLYCD, HSP90B1, ANXA13, SLC4A8, STYK1, SORT1, MCM6, PSG2, DCAF4, SLC20A2, HPRT1, PIK3R3, CIT, TRPM2, LAP3, XPO1, ADCK1, KCTD4, USB1, SLC35F2, FANCD2, RRP9, HNRNPA1, PROSER1, AOPEP, SHCBP1, PIGU, TEX261, TYMS, AFAP1L1, ATAD5, PRTG, ELFN2, BRINP1, FGFR2, PCSK7, STRIP2, C3orf52, PM20D2, NEXN, CD177, NIN, CYTH3, UCHL3, MBD3, ANKRD33B, TARDBP, TMPO, GEMIN4, SLC25A15, SLFN12, KPNA4, PNPT1, GALNT10, ORC6, CCN1, PROSER2, KRT81, STAC, RNFT2, CYFIP2, CCT7, TLN2, CORO1C, TEX15, GRWD1, SYDE2, CLUH, CTPS1, FLNB, IGSF23, TIMM23, FXN, HSP90AA1, UTP18, ACTN1, EZR, DCDC2, KRT80, TSLIG3A, RBM24, SNRPB, PCNX3, HMGCR, PHACTR4, PARP2, LRRC8B, ENPP1, DOCK9, POLR1G, CDC25A, CCNQ, PDE3B, PSMD14, BDNF, PITPNB, RPS6KA4, SLC48A1, NEIL3, SLC25A22, POLA2, DDIAS, DCHS1, SH3BP5L, KIF20B, HNRNPM, RFWD3, MIIP, ALCAM, STOX1, HTT, CNTN1, CLCN5, LAPTM4B, EIF5A, ULK4, PDGFD, LIG3, HNRNPR, SPDL1, ZYG11A, RFLNB, HEATR1, LIN52, VANGL2, ALDH1B1, GPX2, DCTPP1, TNFRSF21, KCNMB1, MYO5C, CASZ1, CRLS1, PBK, DNAJC9, SLC45A4, PRMT6, EIF4E, CENPA, PRDM5, MPV17L2, MTERF3, GSTP1, L3HYPDH, PRKAR1B, SNRNP40, ENAH, BOP1, SERTAD4, ADAMTS15, KNL1, DOP1B, C6orf132, FIRRM, SMKR1, NHSL1, TMPPE, CCNB2, VANGL1, PSG9, TUBB, TBCD, HNRNPA2B1, RECQL4, SRP19, CENPI, TP53, ADAMTSL1, ASPM, MRTO4, CCDC88C, ELP1, MRPL33, GPATCH4, GCH1, CAP2, KIF2C, ANAPC1, MAP7D3, PSMD7, HSPB1, EXT1, JAM3, ACTBL2, ACTN4, PXDNL, IFRD2, UCHL1, FANCI, ADAMTS3, WWC2, CCDC85C, NSD2, TANGO6, RPS6KL1, NAA15, SMYD3, HAUS8, TASOR2, SLC7A11, EPHA4, RSU1, CLSPN, NUP93, SLC3A2, NCLN, NUDCD1, SLIRP, RPIA, DTL, RIMKLA, CPAP, ACAT2, SAMD4A, KBTBD8, MASTL, NDUFA9, KIRREL3, REEP4, B3GALNT2, ALDH1A3, NUP107, PGP, EARS2, PEA15, YWHAH, WDR3, POLR3B, BRIX1, ADAMTS9, AHSA1, AMPH, NCAPH, C5orf34, DTX2, NFATC3, XPOT, NOM1, NDUFS6, ICMT, COQ3, FTSJ3, DPH2, PAICS, CASP8AP2, PDXP, EIF3J, PPARGC1B, POLD2, FSTL1, GFRA1, MMP24, DHFR, EFTUD2, PPIL1, SYNC, ABLIM2, PDHA1, DUS2, GART, CEP78, PLEKHA7, CHST3, MRPL12, MPP7, MB21D2, MUC5B, NCEH1, WDHD1, SNX19, PRPF8, WDR76, MIS18BP1, HSPE1, PRDM11, DHX9, PEG10, DOLPP1, MAB21L3, RFX5, SLC17A1, C5orf46, CAVIN1, DROSHA, CEP85, CHUK, PHLPP2, DDAH1, MTCL2, C1QBP, EPM2A, BCL2L1, PUS1, PSRC1, MYLK, METTL1, DCAF1, MRTFA, MYBBP1A, FBXO5, SLC17A3, ADAT2, SRM, CYB5A, PXMP2, STIP1, TCOF1, TMEM184A, E2F1, LIMK2, PLEKHA2, PSMA4, DHX37, LCP1, RANBP1, COL4A1, C1orf116, EXOC6, PPIH, UHRF1, RNASEH2A, PSMD1, GATAD2A, CKAP4, NUP210, MICAL2, ARL17B, ARHGAP11B, PLEKHJ1, NEBL, PSG4, SMC4, GCN1, GOT2, XPO5, RNASEH2B, NOLC1, TUBB4B, SMC2, CCNE1, AJUBA, VCP, XRCC2, SFRP4, SLC7A5, PSMC4, AAGAB, HSPA9, AP5B1, FAXC, KCNH1, KCTD15, EDN2, LHFPL6, IGFBP2, URB2, MYC, VARS1, AIF1L, TMEM171, SIX2, SUV39H2, SLC16A9, RHEB, DLGAP5, SELENOI, TINAGL1, AP3M1, CCT3, YKT6, SLC27A2, ILDR2, DEPDC1B, KRT34, R3HDM1, LOXL1, SPC25, SMIM12, LZTS1, TOMM40, TRMT61A, RPP40, SAC3D1, KANK1, KIF18A, ELOVL5, WNK3, TMEM138, KITLG, PPIF, AEN, TJP1, HSPA4L, DOK3, DHCR7, EPHA2, PRC1, CLASP2, FUT9, PSMC3, MCM8, PDE6A, PDF, PLGRKT, HJURP, PSMB3, TMEM201, PREB, LACTB2, PAK1IP1, HNRNPA3, SCML2, CCNA2, APBA1, FGFR4, CFAP157, ATAD3B, RTCB, SLC2A2, ALYREF, CHAF1B, SMTN, UCK2, P2RY2, MCM10, CEP170B, PSME2, CNN3, BEGAIN, TOPBP1, CHD7, SLX9, MELK, CFL1, TBL1X, SELPLG, TWNK, LRRC59, ACOT7, TACC1, XPO4, ATP5F1B, GLP2R, GINS1, JADE1, USP31, HPGD, TGFBR1, MYOF, LETM1, SLC26A2, SLC25A19, OXCT1, CDC6, CDK6, PRMT3, NPY4R, FGF1, TLL1, KIF23, CHAF1A, CRISPLD2, ANKRD2, RBBP8, UBQLN4, EBNA1BP2, MTHFD1, CENPU, JPT1, CHORDC1, OSBPL6, ASNS, TBC1D31, HSPA4, SPTBN2, FANCB, FLNA, DPP3, XKR7, SRSF1, CDC25C, FRMD6, ZWINT, PRKAG2, SH3RF2, PVR, ADORA1, RGS7, STON2, SLC35F3, ARSB, FGF2, CYBRD1, HMGB3, MYCBP, TEX30, GTPBP4, SPINDOC, UGT1A1, AP1B1, MYBL1, TEAD3, PRPS1, BUB1B, BORA, XPO6, SPAG1, ADAM12, PINX1, ATP10A, MARS2, CCDC80, LIF, MICA, ZNF488, FARSB, CBLN2, HNRNPAB, CACYBP, CDC7, STIMATE, TOR3A, SACK1D, EEF2KMT, USP5, ARMC7, CDC20, DUSP2, SERPINB7, SLX4, MPHOSPH6, GIPC1, NUSAP1, CDH1, GEMIN5, HASPIN, ACSL3, DNAJC11, FJX1, GINS2, HIGD1A, FABP5, MYH9, LRR1, PARP1, FKBP4, CENPF, FGFR1, YY2, FAM53A, SLC1A4, CHTF18, NCAPG, HSPD1, STRBP, DBF4, PRICKLE1, PNO1, UBE2C, NCAPG2, TGFBRAP1, RACGAP1, SLC25A30, DHX34, SNRNP25, MAGOHB, PLCXD2, PEAR1, PPM1D, SDF2L1, DCAF12L1, DNAJC10, FBXL18, CDR2, PSME4, ARHGAP19, ADRB2, TUBA1C, MYBL2, CFL2, IDE, LIG1, OGFOD1, MTCL1, CAD, GPT2, FGF22, GPN1, POLR3G, NEDD4, ALPK2, MPDU1, PIP5K1A, TUBG1, CDC123, EIPR1, PSMB2, SH3RF3, TMEM109, TDRD9, GCNT2, THRB, MDC1, SCO1, ANKRD13A, PKN3, ATP11A, NUAK2, NCBP1, BRCA2, HSPA8, DEK, LSM4, NLN, GCLM, SLC38A12, POLR1A, FRMD5, UNC13B, EPB41L4B, LACTB, BABAM2, ADM5, SYT16, STARD13, UGT1A7, CLPTM1L, LRRC8D, MAD2L1, PANK1, SCFD2, IQGAP3, SLC35B4, CDV3, ENDOG, GLDC, DHODH, RUVBL1, ATP5MC1, RAN, RNASEH1, SLC8A1, GCDH, PHF19, FBXO43, PLCB4, SLC25A10, CAVIN2, PKP4, MCM2, TIMELESS, CGB8, KRT33B, STIL, GFOD1, CCT6A, ZNHIT6, XXYLT1, BCL2L12, NF2, RNGTT, POLR1B, CENPE, ANXA7, GPRIN1, ADAT1, PYCR1, LMO4, TAGLN, KPNA2, SLC25A13, EHD4, LAS1L, RFC3, DBF4B, MYH10, ERCC2, BLTP2, IPPK, NXN, KIF2A, ANXA3, FOCAD, TMEM237, ASCC3, AARS1, ZWILCH, ENC1, MCTP1, BTG4, MPP4, DMD, LRRN4, RRP36, VWA8, TENM2, CENATAC, NSUN2, ELAC2, OAS3, CKAP2L, ACTR3C, ECT2, UQCRFS1, PUM3, PDCD2L, SH2D5, HOGA1, RIOX2, PRR11, HCN4, TNFRSF19, MON1A, TOP2A, PIR, GEN1, PIGW, EYA3, HMGN2, NLRP2, H2AX, FANCA, PFAS, KNSTRN, MTCH2, FOXM1, LMCD1, GALNT14, MEST, TLL2, POLQ, SGO2, AFG2A, WDR43, WDR77, AKAP19, WDR1, HELLS, HEATR3, OGFRL1, CCM2L, TERT, HSPA14, ABCE1, NOL6, PTTG1IP, UBE2F, RTN4R, DONSON, EWSR1, CDCA5, DDX46, MAP3K7CL, TK1, SASS6, CLTB, PDIA4, SNRPA1, NGF, TSEN15, RBM14, WNT2B, DCBLD1, CEP55, GALNT1, MTBP, PALM2AKAP2, STK32B, PPRC1, HBEGF, NCAPD3, WDR4, ALDH4A1, EZH2, SNRPD1, CHST13, MCTS2, PSAT1, IWS1, KIF22, UBE2S, DERA, CENPL, SAE1, SUV39H1, KIF11, TTC13, TENT4B, MTOR, CHRNA5, CRY1, PTDSS1, HMGB2, CSE1L, FLAD1, EFHB, EXOG, KRTAP2-3, MAL2, NUCLEOLIN, ABHD17C, NRXN3, GFM1, METTL2B, PNN, ABHD5, PAPSS2, NEFM, SKA3, APOO, ANXA8L1, SLC16A6, DLX1, NEMP1, LRRFIP2, SLC7A6, NUP98, CRIM1, RIPOR1, ATAD2, TXNDC5, PDCD11, UGGT1, HHEX, MICB, UGT1A6, HSPH1, NPPB, PIK3CB, TRIO, CCNB1, HUNK, GMDS, JPH1, SYNM, RAB32, TRNT1, EIF4G1, HSPB8, BRIP1, WFS1, STX3, MRPL19, DKK3, MVB12B, NOP58, PSMD2, SEC11C, LTV1, ATRNL1, RRP1B, CXCL1, EDN1, VKORC1L1, CENPO, FAM222A, GAS6, TCHP, PDCL3, BAAT, BICDL1, RUVBL2, DIAPH3, IGFN1, OTUD6B, DARS2, EMC8, TRAPPC10, PCYT2, ARHGAP11A, COL15A1, CYCS, PRPF19, TTL, TMEM14B, PSMD3, IL7R, ACE2, STAT1, AREL1, AXL, NME1, KCNIP1, GPR85, B4GALT6, CCNJ, ROS1, PSEN2, SPNS2, POLR3K, MYORG, LRP8, FERMT1, LDLRAD3, MITF, CKAP2, CREB3L1, UBE2G2, MCM9, NEK2, NUF2, RAD54L, INHBE, GNL3, NARS1, MAPK6, SLC7A2, PDSS1, PEMT, E2F2, ATAD3A, TGFB2, FHIP1A, BICC1, PSME3, HYOU1, ITPR2, DISP2, TUBB2A, FSTL3, NUAK1, PSMG1, MTFR2, NOP2, CDKN3, SNRPA, THOP1, ITSN1, PKP2, IP6K3, DCUN1D5, PFN2, PHACTR2, VXN, AXIN2, GJB4, TMEM178B, IDH3A, HNRNPA1L3, PLS1, LARP4, CCT5, BRI3BP, MARVELD2, CTNNA3, DKC1, MACC1, SRPRB, WDR62, OGFOD3, SEPHS1, AFG2B, CASQ1, DOCK10, CCDC9B, SCHIP1, BMP2K, KCTD12, CYP24A1, WRN, KIFC1, ANKRD1, NDUFAF5, CPSF2, KIF15, CSTF3, PRKDC, NFKB1, ESRP2, KIF14, GPR45, NOL12, RBM25, CIP2A, IQGAP2, EIF5AL1, PET117, ATIC, KIF26B, ANAPC15, DNAJC6, DEPDC1, BLM, UBE2T, ESCO2, COBL, CYRIA, ATP6V0A2, YARS1, COTL1, RUNDC3B, LSM7, LARS2, COA7, PHB1, ATG4A, POLE, TRIM6, JDP2, NCS1, NOL11, TONSL, NDST1, MALT1, KLHL18, PTGES2, PPME1, UAP1, AP4E1, ZDHHC23, EXOSC8, TESC, CCNE2, RRM2, DAAM1, GPR37L1, TP53BP2, SRSF3, MRPL47, IFFO2, ZDHHC7, KIF4A, MYL9, TOMM5, NDC1, PLK4, DPF3, ESPL1, GNPTAB, TIMM23B, UTP15, ATP6V0E2, KPNA3, MTHFD2, MICAL3, MMP15, COL12A1, BIRC5, WDR12, SAMHD1, CENPN, E2F4, POLD1, POC5, MAN2A2, PSG1, BHMT2, INCENP, OIP5, RPN2, TRAIP, WWC1, RIC8B, MRM1, SERTAD2, DACT1, ANKRD52, RUSC2, TMEM177, PSMA3, DNMT1, BOLA3, RAD51, GK5, NAV3, PTPN13, ACACA, ADAMTS6, CD274, ATOH8, KSR2, MKI67, NUP188, RNF43, BCR, TPX2, PPP4R1, MAP3K9, DGCR8, DSCC1, PPID, SH2D4A, TRMU, F2RL1, SIX1, MND1, RTKN2, CCDC86, CPSF3, CGAS, RAD54B, RANGAP1, FGA, BAG2, GDAP1, FGB, SCRN1, TIPIN, KIF20A, SAPCD2, UTP20, GPD1L, SMG5, POP1, FH, MTHFD1L, IL17RB, NUP35, NCAPD2, THBS1, MYH14, L1CAM, SELENON, CENPW, POC1A, RBKS, GTF2H2C, CPLX2, TRIM14, RPL22L1, KLHDC4, LIPC, UMPS, PSMA5, FARP2, HYLS1, PASK, PLK2, CEP192, CHAC2, SSR3, EXO1, POLA1, CENPM, CHKA, GADD45B, AURKB, ARSG, RCC1, PDE11A, RUMY4, FANCM, FASN, SLC7A1, GMNN, PTPN11, COQ2, HMMR, TRIM37, ALDH3A1, BYSL, NPR3, DDX39A, KLHL23, TUBB6, CCAR1, ANLN, FAABTP, MT1E, SLC16A12, PSMB6, CDK15, MRPL3, DDX21, ABCB8, TAP2, ITGB2, ARHGEF26, AP1M2, GALNT7, POLR2L, GSPT1, TIGAR, MROH6, SMS, STX11, WDR5, HCFC1, ACSM2A, PIMREG, FUBP1, FADS3, HMGB1, PCCB, PSMD11, GCSH, RUMY2, CLDN2, NDUFAF4, TRIP13, SPAG5, TUBA1B, GLS, BEND7, TSC22D2, CKS1B, NRG1, RRS1, PARPBP, DNA2, VPS53, FGFR3, GRHL1, RIMS2, AURKA, DPYSL5, MTUS1, BCAT1, HOXA2, LSG1, ATR, DHX29, DHX33, AKR1B10, LMNB2, LYPD6, PDE1C, ASF1B, NIP7, DHCR24, KYNU, TRA2B, TACC3, BARD1, MCCC2, TTK, PDXK, ABCF2, ANAPC7, INHBB, CCNYL1, NOP14, VCAN, BMAL2, HMBS, CDK1, ZNF257, GRAMD1B, ALDH1A1, PDE3A, MCM3, B4GALNT1, KIF18B, CSRP2, FAM111B, PCDH20, SHISA9, OXCT2, STARD7, SFXN5, NPLOC4, HOMER1, CIAPIN1, PNPLA3, PIF1, GLRX2, HACD1, FTCDNL1, TSLIG3B, BEST3, ACTB, FLG, WTIP, MACROH2A2, DOCK2, CLN6, IPO13, EPPK1, KCNIP3, NOP56, USP39, CNN2, KCNQ5, SEMA6A, RAD51AP1, AAK1, ACTL6A, ABCF1, SRSF10, AIFM1, SNRPF, UGCG, TBC1D4, URB1, ADCY3, ZW10, PGAM5, FLRT2, CMSS1, MCRS1, ARMC6, DTYMK, BUB1, MATN2, CDKL1, NUDT15, RALGPS1, SDC2, DNAH5, MARCHF1, DDX10, PTBP1, GNG12, CKAP5, VBP1, CCNF, ASRGL1, LYAR, NOP16, METAP1D, SP8, TLE1, ABCD3, USP13, ADI1, TEDC2, NUP205, AGFG2, PRUNE2, ZBTB18, NRL, MATN3, CNN1, CXCL6, ABCC4, EIF2B3, PGM2, ZNF689, CACNA1C, GTSE1, BANF1, SLC37A1, CPA4, IL12A, PTTG1, TARBP1, NPM3, CDCA8, ASIC2, TELO2, XRCC6, SEH1L, ADAM9, RUMY3, SKA1, SFXN2, MISO1, CCN2, MCM4, DYSF, CCBE1, IGFBP4, SMARCA4, TLCD4, TTF2, EBF3, MICALL1, TFRC, MAP3K1, FOXK2, NOTCH3, AUNIP, CHCHD10, CDC45, LMNB1, SLC25A33, NOTCH1, AMOTL2, HKDC1, ELL2, ILF3, FKBP5, PUS7, CNOT9, UPK1B, CDCA7, ELF3, E2F8, PCNA, DOT1L, CARS2, MFN2, PSG5, DUSP9, TRPV4, TIMM50, HNRNPL, CEACAM19, TROAP, KIF24, NUP153, GLIPR2, SEC23B, AKAP5, POLE2, UQCC2, PDZD2, SRRT, SLC2A6, CRPPA, PLK1, TICRR, NDOR1, C2CD3, EPHA10, UBP1, MEGF6, RRP12, SNRPG, GINS4, ASAP1, SLCO4C1, ERCC6L, KL, CSTF2, INO80C, CENPK, RTL3, UBE2D4, ORC1, TM4SF4, TNFAIP6, CKS2, DHRS11, PKMYT1, FEN1, IRAK1, CBX2, NACC1, AIMP2, ACBD7, CDCA3, ST6GAL2, LARS1, BMP6, NEURL1B, SVEP1, EIF4ENIF1, GINS3, KIAA0513, RABEPK, PITX1, RBM3, FLT3, SMC1A, HAVCR1, HACD2, OPA3, CDC25B, ABCB1, TUFT1, ARHGAP23, SPNS3, RRP1, MLPH, PRAG1
